Paper: PMC11832485
Source: Rummagene, which extracts columns of genes from supplementary tables. Genes are given as human symbols even where the study used another organism, and not in the table's order.

Column: fnagi-17-1510192.nxml-TABLE_5-Genes
Genes (9): COMMD9 FHAD1 HLA-DQA1 PACRG RPA1 SERPINA11 SLC14A1 SNCA VPS52
